Paper: PMC9713718 (part 1 of 2)
Gene lists read by software from the paper's tables and supplementary files (Rummagene). Names were converted to human gene symbols, whatever the organism studied; row order is not kept.

Column: EMBJ-41-e111289-s011.xls-Dataset_EV4-ABCA4
Caption: cells, which were further increased upon Salmonella infection (Datasets EV1 and EV2, and Fig **EV4**)  Dataset EV4  Click here for additional data file
Genes (202): CD4 NWD1 ZMYND15 FAM156A PRKAG3 PLAT IL1B FAM174A DNAH2 CCL22 B3GNT8 RCAN1 CLIC5 ADM ANGPTL4 CXCL2 CIMAP1B PARP12 PRDM1 FBXW10B NMU DEGS1 DENND2B PML WFDC3 SERPINE1 MMP13 THTPA ICAM1 BNIP5 KLHDC7B CYP26A1 SLC30A4 POU3F1 RASGRF1 APOL2 PDZK1IP1 SLC26A1 NINJ1 RASD1 WNK2 TLR4 GALT XDH PSD2 PBX4 PSTPIP2 PHLDA3 GPT PSMB10 PPAN CXCL3 IKBKE IL1A ASCL2 KCNQ4 MAP2 CSF2 ICAM2 TMEM198 ABHD8 DBNDD1 ANKFN1 CDKN1C IL36G HMOX1 IL17C DDR1 APOD SLC22A1 KCTD11 CHKB AFAP1L2 SP140 CD83 ZNF772 LY6E FAM171B SACK1A PLBD1 TNFSF13B LGALS9 SLC26A9 SMIM24 KLHL35 RAB37 AMDHD2 MUC13 FUT8 CHD5 LRRC61 CXCL6 CXCL10 BATF2 FAM53B IER3 ADPRH AMN SPHK1 AK1 RAC2 CETP ALDH3B2 COXFA4L3 RAB24 DISP1 SP110 HOXB1 MMEL1 ABCB6 CAPS LYPD6B IRAK2 FILIP1L ZNF529 AMIGO1 DGAT2 NUAK2 RNF157 ADGRG7 LYSMD2 TH CYP4F3 TMEM240 CLIP2 CCL28 PIGR IL23A CNP CPSF4L TNFSF13 KCNJ2 PPM1H HOMER3 CCND1 LRRC73 PTGES C3 LRRC75B PTPRR NEURL3 SELENBP1 ANKRD1 ZNF155 TP53TG5 LGALS9C MAGEB17 IL4I1 CLCA4 TCF21 SERPINA3 RNF213 PLA2G2F TAPBPL TOX3 LRRC75A EDN2 SOD2 CLN3 LMO2 CXCL1 SLC6A8 KLRC3 CPNE5 RXFP4 CTSD CHST4 TNFAIP2 CARD14 DLG2 CTSS FAM43A DUOX2 SERPINB9 CXCL5 ST3GAL2 MALRD1 CD52 CASTOR1 CRB2 PTPRJ CCL20 HSD17B1 ABCD1 CD37 SCO2 VKORC1 EBI3 AZIN2 SERPINA5 PON1 HOXB13 LDLRAD2 GCHFR IL32 SLPI DSE ARHGEF19 CP PLAAT2 PELI3 NHERF4

Column: EMBJ-41-e111289-s012.xls-Dataset_EV2-Gene
Caption: induced in IRGM‐depleted cells, which were further increased upon Salmonella infection (Datasets EV1 and **EV2**)  Dataset EV2  Click here for additional data file
Genes (185): RASGRF1 OAS2 IFIT1 FNDC3A H2AC6 STEAP4 IFITM3 MAP2 OAS3 IFIT2 IL23A DUSP5 TNFRSF14 TNFRSF11A H3C8 IL15 H2BC5 CXCL10 TRIM22 XAF1 ISG20 CDKN1A ISG15 MYCL SAMHD1 FGF1 TAP2 IFIT3 CCL20 CXCL1 KIFC2 IFNGR1 H2AC13 GBP1 TNFSF9 FBXO44 PSMB10 IFITM1 RORC PPP1R14C CSF2 IKBKE FBXW10B H4C9 ABCA4 CSF1 CDH17 HERC6 IL1A PELI3 USP18 UBE2L6 SMARCD3 PSMB9 H3C2 HLA-B ICAM1 ALDH3B2 RIGI KCTD11 H2BC11 OASL TNFSF13B ARRB1 HERC3 HERC5 HES4 BST2 IFI35 MAPK11 IFI27 ETV1 H4C15 PLXDC2 PSMB8 HFE KSR1 H3C10 PIK3CD SP100 MX1 TRIM29 IL32 LGALS9 IL17C PIK3R3 CLCN7 H4C5 H2AC7 MAN1A1 H4C16 H2BC18 PRKN CCND1 STAT1 PLAT H4C12 B2M SP140L H3C4 MX2 GALT SOD2 IL17RD BATF MID1 IL2RG STAT5A TNFRSF25 CD4 RASGRP3 DLG4 IL6R GBP4 H2BC21 MAST4 TNFSF13 TNFSF15 TNFRSF1B IL11RA SOCS3 TRIM21 GPA33 SGSM2 MBOAT2 ZNFX1 IFITM2 DLG2 TLR4 RSAD2 RNF213 H2AC8 IL36G TAPBPL PML MT2A FBXW12 H2BC9 RASA4 APBB2 IL15RA VAV1 ZEB1 PANX2 CISH HMOX1 CCL22 OAS1 HLA-F F2RL2 BIRC3 ITPR2 CXCL8 IFI6 DLL4 SHC3 IL20RB IL36RN TRIM5 IFIT5 STAT2 RPS6KA2 KSR2 ORAI3 EBI3 EREG VLDLR H2BC17 IL20RA IRAK2 H3C6 BEST4 HECTD2 NFKBIA H2AC11 CXCL2 CTSS IL1B TAP1 SLC7A8 UBA7 TRIM6 HLA-C LAT CTSO

Column: EMBJ-41-e111289-s018.pdf-45-Unnamed_2
Caption: PDF+  Click here for additional data file
Genes (12): CD4 CDKN1A CSF1 CSF2 CCL22 CXCL1 BIRC3 B2M BST2 CCND1 CISH CCL20

Column: EMBJ-41-e111289-s018.pdf-45-Unnamed_7
Caption: PDF+  Click here for additional data file
Genes (12): CXCL10 CCL28 CXCL8 IL17C CXCL3 IL36G IL1A CCL22 CXCL2 CCL20 IL1B CXCL1

Column: EMBJ-41-e111289-s018.pdf-46-200_CXCL8_DDX58
Caption: PDF+  Click here for additional data file
Genes (22): IFI35 IFI6 IL17RC IL11RA HMOX1 IFI27 IL17C IFITM1 IL20RA IL15 H3C4 HERC6 H3C8 ICAM1 H3C10 IL20RB GBP4 IFIT2 IFITM2 IFITM3 IL15RA EIF2AK2

Column: EMBJ-41-e111289-s018.pdf-46-IL20RAIL23A
Caption: PDF+  Click here for additional data file
Genes (20): ARHGEF19 IL4I1 C3 IL2RG IL15RA TNFSF15 ADM TNFRSF25 TNFSF9 TNFAIP2 CCL20 TNFSF13 IL17RC TNFRSF14 TNFSF10 ABCD1 AFAP1L2 TNFRSF11A TNFSF13B TNFRSF1B

Column: EMBJ-41-e111289-s001.xls-Dataset_EV3-Gene
Caption: IL17C, IL32, IL15, etc. and TNF superfamily genes (TNFSF9, TNFSF10, TNFSF13, TNFSF15, etc.; Dataset **EV3**)  Dataset EV3  Click here for additional data file
Genes (573): PSMB9 CACNA2D4 OSTM1 FUT8 PHLDA3 EME2 ANKFN1 TOX3 AMIGO1 ALDH1L2 TIMP2 IL1A UBE2L6 NECAB3 KSR1 MORN4 TMEM45A POU3F1 SLC16A3 B2M CAPS AQP3 OAS3 DHX58 TLR4 CFAP251 VNN1 LDLRAD2 FAXDC2 PARP10 H4C5 IZUMO4 TSPOAP1 PTPRR MAB21L4 SULT1A2 HSD3B1 TNNI2 EPSTI1 ADAMTS6 RASD1 CYP3A7 COL7A1 CADPS2 EPHB2 DLG2 FAM43A PSTPIP2 FOXO6 PELI3 PIGR LMO2 PLEKHA4 SHISA4 TLDC2 GLIS3 ITPR2 CCDC171 IL36G ENPEP PGGHG H2BC9 TMEM154 LYPD6B CATSPER1 PRSS23 NHERF4 AFAP1L2 IL17C AMDHD2 ROBO2 IFITM1 CLN3 SLC22A1 PNPLA7 FOLR1 ARHGEF19 TAP2 CCDC28B RSAD2 SLCO2B1 ZNF772 GPA33 ERFE SERPINB9 KLHDC8B OASL CPT1A CHKB FBLN7 SYT12 KCNQ4 ANXA6 USP18 KLHDC7B CXCL10 MB GALNT4 PTGES SPEG KCTD11 PNCK CTTNBP2 PRF1 FBLN1 ETV7 MMEL1 COL9A3 ST6GALNAC2 TAPBPL CD52 IFIT2 TRPM5 CPSF4L TRIM29 PLA2G2F CRB2 ARHGAP31 CISH APOBEC3D SNCAIP TNFAIP3 ADPRH CCDC194 XAF1 SLC30A4 CELSR2 PFKFB4 PROC TNFAIP2 RAB11FIP3 GBP1 IL15 DMXL2 UNC5B SLC37A2 DSE TYMP GPR153 BATF2 B4GAT1 SLC2A6 PADI3 CTSD NKD1 APOL3 H2BC8 H1-4 CCL20 FAM156A ABCA4 NEBL SP5 N4BP2L1 MAGEA3 GPT PPP1R14C TMEM240 CXCL1 EFEMP2 SP140L PLA2R1 CD74 PHYH BDNF PLXNB3 KLHL29 TNFSF10 ICAM2 TRAF1 KCNJ3 LRRC2 LRRC75A MUC13 CASTOR1 RAB37 PLAAT2 ZNF433 H3C8 ARMC2 OPRL1 PLAU SECTM1 RCAN1 PDX1 UPK3A KLHL35 FN3K ABCA5 LAMB2 RXFP4 IYD MAGEA12 MAN1A1 SNPH ATG16L2 CFB BGN PPM1H DOCK11 SERPINE1 DOK7 PLCG2 IFI44L OAS1 CTSS ANKRD1 CETP TTC7B KLHL30 CSAG1 BAIAP3 PPM1K RAB40B PON1 OPTN TNFRSF1B SP110 PPP1R14D ALDH3B2 IFI27 BNIP5 RTP4 DEGS1 SMPD1 H2AC6 PDZK1 LRRC61 NUAK2 GCHFR ANKRD24 CLIP2 TBC1D10C B4GALNT1 GBP4 MMP13 CD37 CLIC5 CCDC170 ADGRB2 AANAT AGXT PML TMEM198 MUC17 RASGRP3 COL16A1 LY6E APOBEC3F NWD1 IFI44 SLC26A1 SBK1 IL32 CSF2 OTUD1 FUCA1 ZMYND15 FBXW10B SYT8 ACY3 HSD17B1 SLC46A3 CD4 GPC1 NPSR1 IER3 TGFBR3 ADCY9 TGFB3 MDK LRRC75B PDZRN3 SLC6A16 DNAH2 ALDH1A1 IL17RD PHF11 DUOX2 IL20RA PRKAG3 APOL4 TNFRSF14 SLC26A9 B3GNT8 SYNPO SELENBP1 TAP1 MYLK ADM FNBP1 HEPHL1 WFDC3 CYP26A1 PTK6 PRRT2 ANGPTL4 QPRT IL11RA EBI3 CXCL2 PHACTR3 LAPTM5 ABTB3 SCNN1D VKORC1 AMN LEPR VAV1 PARP12 CP PDZK1IP1 AK1 SLC6A20 EXOC3L4 DMBT1 GAS6 H2BC18 IFITM3 STAT1 PDIA2 MALRD1 DENND3 IL4I1 TCF21 TMEM150B DNAJC15 APOL1 PPAN IKBKE ARHGAP4 PORCN ABCA12 PLXDC2 POU5F1 MAP2 MBOAT2 APOBEC3G RASSF4 NOTUM DRAM1 FAM174A PADI1 TRIM21 HMOX1 RAC2 COL18A1 LAMP3 SPHK1 ABCB6 DLEU7 CLCA4 TNFSF13B RASGRF1 RAB24 ESPN FAM53B SLC15A3 DBNDD1 H2BC5 TNFSF9 STPG3 TRIM22 PBX4 PIK3AP1 ARMCX4 PTK7 IFI35 H3C4 ICAM1 TMX4 HERC5 SHFL SMIM24 ABHD8 GALT RPS6KA2 TSHZ2 LGALS9 LMNTD2 HYAL4 H1-3 ANXA13 ST3GAL2 DDX60L FILIP1L ZSWIM5 SLPI SP140 MX1 CTSO FAM78A CDKN1C LGALS9C C3 KCNQ1 CMPK2 CHD5 HLA-C MMP14 OAS2 PBXIP1 SERPINA5 TMEM40 SESN1 RARRES2 PRSS12 CCND1 APOBR TSPAN32 APOL2 SRPK3 ZNF260 SAMHD1 H3C10 SLC9A3 H2BC7 MAST4 SERPINA3 CD83 SAMD9L BTBD16 MAGEB17 PSMB8 CXCL6 UBA7 MMP19 KLRC3 GPX3 COXFA4L3 SLC22A3 IFIT1 RAMP1 TMPRSS2 SOWAHA EVA1B RAB8B PLAAT4 LINGO1 PLBD1 LSMEM1 XDH CNP H1-2 CIMAP1B DGAT2 NEURL3 RNF213 TTC39A PTPRJ APOD STAT2 GCGR IFIT3 TRPV3 ASCL2 HOMER3 WNT10A IL36RN TNFSF13 CXCL5 IFIH1 TTC9 DDR1 MYO7B WNK2 C1QTNF1 CARD14 MAGIX IL2RG OPLAH DNAJC6 H2AC13 HLA-F TP53TG5 APOBEC3C SLC38A11 AQP5 ABCB1 CDX2 DENND2B PARP14 IL23A BIK PRDM1 HES6 ARHGDIG IFITM10 SACK1A GPR176 KCNJ2 RORC AQP7 HERC6 RIGI ZNF155 ZBP1 ADGRG7 ISG15 PARP9 SPSB3 CCDC188 TRANK1 NLRC5 EDN2 FOXJ1 MX2 SLFN5 TMEM255B NEURL1 PROX1 RCOR2 NINJ1 PSD2 SNX21 HOXB13 H4C12 NMU LEMD1 ZNF529 IFI16 CCDC69 DDX60 ITGA1 PANX2 AIFM3 CHST4 CPNE5 HLA-B SKAP1 HSH2D GABRA3 SH3BGRL PSMB10 CDH17 TGFBI SAMD14 FAM221B BST2 TBX10 CXCL3 MAGEA6 AZIN2 SLCO3A1 ZNF775 CCL28 FAM171B PITPNM2 CYP4F3 SAT2 TNNC1 SLC5A1 SMIM3 PLAT TH MSLN IL1B CCL22 GGT1 CSF1 IRAK2 LYSMD2 HELZ2 ABCD1 LRRC73 H2BC21 DISP1 ELFN2 MYCL ADAMTS14 HOXB1 SLC6A8 RNF157

Column: EMBJ-41-e111289-s001.xls-Dataset_EV3-Symbol
Caption: IL17C, IL32, IL15, etc. and TNF superfamily genes (TNFSF9, TNFSF10, TNFSF13, TNFSF15, etc.; Dataset **EV3**)  Dataset EV3  Click here for additional data file
Genes (575): SLFN5 SBK1 KLHDC7B TOX3 PLA2R1 APOD PLAAT4 ELFN2 IFITM1 H1-2 WNK2 CCND1 H3C4 CCDC28B IL1B PTGES NKD1 CFAP251 EXOC3L4 PROC ZNF117 H2BC5 TYMP CYP3A7 DMXL2 C3 IL17RD APOBR RAC2 PRSS23 IZUMO4 EVA1B DDR1 TRANK1 GALNT4 BST2 OPRL1 N4BP2L1 FBXW10B SLC9A3 MALRD1 ANKFN1 PSMB10 NINJ1 IL17C IFIT1 PDIA2 HLA-C PPP1R14D IL1A PLEKHA4 SECTM1 HERC6 OASL PLAU DSE ZSWIM5 NOTUM SYNPO KCTD11 GCGR TH LMNTD2 THTPA STAT2 IFI44L SLC16A3 DDX60L RAB40B H2BC18 PPP1R14C TNNI2 SLCO2B1 LEMD1 USP18 SLC6A8 GPR153 UBE2L6 PPM1H SLC5A1 LAMB2 PLA2G2F RXFP4 SAMD14 SESN1 H2AC6 PADI3 PIK3AP1 ANGPTL4 PNCK IL11RA OAS2 FUCA1 IL36G APOL1 HEPHL1 PSD2 AANAT HES6 TTC7B TNFSF13B TMEM45A ADAMTS6 ZNF775 PTPRJ DLG2 MAST4 BTBD16 CASTOR1 H4C5 GBP4 HLA-B PSTPIP2 SERPINA5 RARRES2 TNFSF10 TBX10 EPHB2 CELSR2 SRPK3 TNNC1 LSMEM1 PBXIP1 ETV7 FNBP1 DENND3 NPEPL1 HELZ2 FAM78A CATSPER1 CSAG1 CCDC170 ST6GALNAC2 RASSF4 SP110 DLEU7 BDNF AMIGO1 PARP12 PARP10 SOD2 TSHZ2 ZMYND15 H3C8 RAB11FIP3 ARHGDIG KCNQ4 SLC30A4-AS1 TAP2 GPA33 SULT1A2 DGAT2 KLHL35 APOL3 TMX4 FBLN7 ADGRG7 SPHK1 STAT1 SLC46A3 LGALS9 LRRC75B LAPTM5 MYCL GLIS3 PPAN TAP1 ESPN TNFRSF1B TNFSF9 TP53TG5 TTC9 TRIM21 MUC17 NPSR1 ABCB6 CLIP2 CLN3 CFB PLXDC2 TLDC2 CPSF4L CD83 BGN ZNF155 NHERF4 SYT8 STPG3 GCHFR MMEL1 FOXJ1 DOCK11 PRRT2 SERPINA3 PELI3 CCDC69 TRIM29 DISP1 H1-4 PARP9 PARP14 SHFL KCNJ2 AZIN2 PGGHG ANKRD1 RAB8B DUOX2 ICAM1 ICAM2 DENND2B ADPRH LRRC2 ADAMTS14 NLRC5 HYAL4 IRAK2 VKORC1 SCNN1D NEBL BAIAP3 IER3 DNAJC15 FAM156A HERC5 MAP2 CDH17 SLC22A3 CXCL1 OPTN CLCA4 ARHGEF19 VAV1 IKBKE ADCY9 SAT2 ANXA13 OPLAH SNPH CD52 PHYH CPNE5 ZNF529 OTUD1 PNPLA7 DNAH2 SAMHD1 PTK7 HMOX1 TMPRSS2 CRB2 SLC30A4 RPS6KA2 IFIH1 CYP4F3 SLC26A9 PRSS12 CXCL10 RAB24 LGALS9C SMPD1 ACY3 SKAP1 PDZK1IP1 POU3F1 CNP TSPAN32 PDX1 TGFBI IL32 SLC26A1 EBI3 TIMP2 TCF21 LAMP3 APOBEC3G SMIM3 APOL2 PORCN AIFM3 CXCL5 CHKB SP140L TRAF1 ABCB1 TGFBR3 FAM171B UNC5B IL36RN GPT AMN EPSTI1 ZNF772 CPT1A RCOR2 FAXDC2 TNFAIP2 MAB21L4 LRRC73 PFKFB4 SLC6A20 SELENBP1 ABCA12 MBOAT2 PON1 PLAAT2 COL9A3 CXCL6 PIGR EME2 NEURL1 HOXB1 AGXT TNFRSF14 KCNQ1 DHX58 ARHGAP31 FAM43A H4C12 CTSS AFAP1L2 ATG16L2 GAS6 MORN4 ROBO2 RASGRP3 FUT8 COL16A1 DOK7 CHST4 H2BC21 CP CTSD MX2 ST3GAL2 DDX60 ABCD1 AQP5 PLAT KLHL29 RORC MAGEB17 OAS1 ABHD8 IFI16 IYD PADI1 GBP1 GALT LRRC61 GPX3 SLC38A11 PBX4 FN3K GGT1 SLC2A6 XDH ALDH1A1 AQP3 IFI27 APOL4 CIMAP1B FAM53B SP140 H3C2 RTP4 TRPM5 RAB37 IL20RA IFI35 SERPINB9 GPC1 DRAM1 ZNF433 DEGS1 LY6E OAS3 MAN1A1 SLC15A3 LMO2 SLCO3A1 PLCG2 CD74 LDLRAD2 MB H3C10 EFEMP2 RNF157 PSMB9 RAMP1 IFI44 MAGEA12 FAM221B IL23A CCL20 B2M LYPD6B MYO7B SYT12 SLC37A2 ALDH3B2 ADM KLHDC8B RASGRF1 IFIT2 AQP7 LEPR TMEM40 TNFAIP3 AK1 PHLDA3 CCL28 CSF2 NMU SMIM24 SOWAHA B4GALNT1 MMP13 TMEM154 PLXNB3 KLRC3 ABCA5 MDK HSD3B1 SAMD9L DMBT1 ISG15 SHISA4 LYSMD2 CCL22 SCO2 UBA7 MSLN PDZK1 TBC1D10C CETP PTK6 ARMC2 PHF11 CXCL3 WNT10A COL7A1 NWD1 TMEM150B CSF1 IFIT3 DBNDD1 GPR176 VNN1 TMEM240 IL2RG CCDC171 RSAD2 FILIP1L FAM174A TNFSF13 TSPOAP1 IL15 MAGEA3 FBLN1 CAPS ABCA4 SPSB3 BNIP5 CADPS2 HOXB13 DNAJC6 H2AC13 APOBEC3F MMP19 HLA-F CD37 TRIM22 NUAK2 LRRC75A CACNA2D4 ALDH1L2 BIK SNCAIP MMP14 H1-3 XAF1 ERFE TTC39A COL18A1 SH3BGRL TGFB3 PHACTR3 HSD17B1 MYLK RASD1 AMDHD2 PLBD1 FOXO6 ANKRD24 UPK3A ITPR2 PANX2 OSTM1 TLR4 MAGEA6 SACK1A WFDC3 KCNJ3 ZBP1 PSMB8 EDN2 ZNF260 H2BC9 BATF2 ENPEP ARMCX4 HOMER3 CTSO MAGIX PITPNM2 ITGA1 TRPV3 GABRA3 QPRT LINGO1 IL4I1 APOBEC3D ABTB3 NEURL3 PRKAG3 CHD5 RCAN1 HSH2D FOLR1 POU5F1 MX1 SLC6A16 ADGRB2 COXFA4L3 PPM1K IFITM3 CDX2 RIGI CYP26A1 CMPK2 B3GNT8 TMEM255B APOBEC3C SNX21 CTTNBP2 CXCL2 SP5 RNF213 SPEG SERPINE1 PROX1 CD4 SLC22A1 PRF1 CDKN1C SLPI KSR1 PTPRR ANXA6 ASCL2 CLIC5 PDZRN3 CISH MUC13 NECAB3 C1QTNF1 CARD14 ARHGAP4 KLHL30 PML TAPBPL IFITM10 PRDM1 TMEM198

Column: EMBJ-41-e111289-s002.xls-Dataset_EV5-gene
Caption: genes and pathways were upregulated in both the conditions (Fig EV4B vs. F, Dataset **EV5**)  Dataset EV5  Click here for additional data file
Genes (1354): CXCL5 SPTBN5 PRR12 SNAPC1 CCDC80 IL7R SUFU ZNF385A FKRP CCDC85C JDP2 CLBA1 ZNF23 CTNNBIP1 RAB8B IFIH1 TRIM62 CASKIN1 B4GALT7 SMKR1 CXCL1 RHPN1 CATSPER3 PGBD4 LIN7B CD74 CRTC1 LGR5 RASD1 ADPRS NFAM1 KCNV2 CRPPA GATA2 FMNL3 PIAS2 PDF CACNA1F CCDC24 SATB2 ZNF772 VANGL2 DHRS13 TIGD1 MORN4 ZNF10 ADORA2B HES4 SIRAL2 DCAF5 C1orf226 PARP9 PITPNM2 HSPA2 LTBP2 MAP1B PPM1K CHTF18 FRY TGFB1I1 SLC37A2 LRRIQ1 IVL OAS2 HNRNPA1L2 FAS TPGS1 KBTBD6 MORN1 SLC39A3 SAMHD1 SCPEP1 CEP85L ZNF428 ARHGEF19 GSAP MOK PLOD1 IFI27L2 ZC3H14 LAMP3 ZBTB42 CST6 CARD14 IFI44 CAMK2N2 MTHFS XDH SP140L PHC1 TRIM21 WDR25 ZFYVE26 KLHL26 ARL4D KRT86 BANK1 CDK20 FAM216A FBLN7 RARRES1 LAP3 REEP2 ZC3H12C DNAH17 DMPK TGFB3 SNTA1 DRC12 IFIT3 C17orf67 B2M NBPF26 IL1A PLXNA1 H2BC12 DMAP1 TNS3 KLHL42 NRP1 C3 HERC5 PSTPIP2 C17orf100 ETNK2 H2AC7 TMCC3 PFKFB4 LOXL4 RNF224 DBP SLC12A4 SLC34A3 AXL NUMBL OBSL1 RNF207 CXCL16 MYO5A CMPK2 HAGHL IFI27L1 VPS35L ANKDD1A CYTH3 HS3ST3B1 TRAF1 WFS1 FYN RNF144A ANKRD1 PLA2G4B TSPAN12 SNX21 PARP15 RHOV PPFIA4 ACOT2 SENP8 MSRB1 SOCS3 ACBD7 TMEM79 DPYD ARMCX4 MAP3K12 ATL1 ZNF599 RUNX2 CLGN CEND1 NPHP1 UBE2S RNF215 ZNF839 KLF12 GAS2L2 TNFAIP6 CD99L2 FAM221B OTX1 ALDH1A3 IFITM1 H2AC6 SERPINH1 RELN ENPP5 UBAP1L SH2B2 BARX1 GDPD3 ZNF837 ETV7 SYNE4 TCEA2 SEZ6 H2AX CCDC88C C1orf53 GGN TNFSF15 PGBD1 REC8 SMAD1 ZNFX1 NKD2 FAIM SEMA6B CTSV TNFRSF19 SPTLC2 HSPB6 ABCD4 PARM1 GOLGA5 AMPD3 SLC25A28 HSF4 EIF5 TMED8 DNAL1 MAPDA TCAF2 LIPK TAS2R5 NOVA1 TSPOAP1 DEF6 FCHSD1 SLC45A1 FGGY RNF227 RASL10B HSPB9 GMFB RND2 ZC3HAV1 MARCHF2 BLCAP SNAI3 OXCT1 B3GALT6 CEP128 KIF3A H2BC15 ABCC4 PRKAR1B LPIN3 EMILIN1 ADAMTSL4 GPSM1 BTBD6 DPF1 CSF3 XYLT2 TDRD7 NEK11 IL23A TMEM91 FN3K CLIP4 H4C9 BTN3A3 PIM2 KIF3C MAP3K6 SLC25A42 TYSND1 CXCL10 LBH PCDHA10 H2BC8 PXMP4 ALDH1L1 ARSA SMARCD3 NINJ2 PLAT ATP8B3 MYL6B CEP131 ZBP1 KLHL35 ZNF773 APOBEC3F GPR132 ZNF865 DMWD ZNF708 LARP6 SELENOM GLTPD2 PML NTF4 SH3GL2 TOX2 TANC2 PCNX1 CNGA1 ABTB3 BAHCC1 NPTXR FBXL16 PPOX SV2A IFI6 FOXO3B SH3BGRL CLIP3 NUDT14 BCAT2 SYNJ2BP PLAAT4 NAMPT CD274 GCFC2 VGLL3 ADAMTS16 RGS11 N4BP1 FN1 ZNF296 C1orf115 DNMT3B OXLD1 HSH2D MLKL GALM FBXL8 MXRA7 PBX4 SLC2A3 PLEKHF1 H2AC25 ZNF554 MAPK11 PLAAT5 FLNA KRT7 SCARF2 DHX58 SH3TC2 AP4S1 TNFRSF25 PIGQ CARMIL2 HELZ2 XRCC3 ALPP CUL9 KCTD17 NLRX1 SHANK2 SPEG CHMP6 DCHS1 STAT2 SFI1 IL4I1 FMNL1 PAOX IRF9 EMC9 SUOX BRME1 VCAM1 ZNF181 STING1 H3C8 CCN1 SOCS2 RNF166 THBS1 ADRB2 POU3F1 H2BC5 IGFL4 FUCA1 NEIL3 NMU BCAR3 PRDM8 MNMIP1 F8 ZNF497 CPT1C RCBTB2 TENT5C ODAD1 NCKAP5L ACOT1 CMTR1 EVA1B ZC2HC1A RNF31 HOMER3 WNT5A DBF4B MYL5 COQ10A SEPTIN8 DLGAP5 MAPK12 CHSY1 VIM CAVIN2 IL17RD EVI5L ADAMTS13 SEPTIN6 PLIN2 CEP250 BCKDK AKT1 ZNF133 ZNF362 TECPR2 KATNAL1 SACK1D PACS1 PACS2 DNAH7 EID2B ANKRD9 FILIP1L NLRC5 SLC14A1 COL16A1 EXOC6B KIF7 POMGNT2 HSPA12B LYPD6 CNTLN MAP7D3 NOD1 WFDC8 SIPA1L1 TBCB RASGRP3 GAA PADI3 YLPM1 ZNF697 ZNF614 CCDC78 AGRN NAP1L5 PLAAT3 IGFBP6 EIF5A2 PNCK SPTLC3 HSF2BP OBSCN ACOXL TSEN2 HACD1 DHODH UBE2L6 ICAM1 CROT PLCL1 CYP2U1 ZNF414 TREX1 PDE6D TMPRSS9 ANKFY1 CHRNB1 PDK3 NBPF3 CPLANE2 SAMD9L OAS1 FSTL3 JADE2 KLHDC8B KCTD11 ZNF628 MOAP1 SOCS1 ABCA4 AK4 BORA DIPK2A ZFYVE21 TGFBI RIGI GAD1 CXCL6 ABHD8 GPR68 RSAD2 ANGPTL2 TAS2R38 PRKCH NBPF1 SAMD4A MOV10 TMEM231 HOXB8 ZNF211 ZNF711 UPK2 COL18A1 SLIT1 FNTB THNSL1 CFAP251 HMOX1 PIH1D2 TRIM9 FBXO10 PPP1R1C PLEKHN1 CACNG6 GCNT4 ZNF594 ZNF808 ZNF691 CXCL2 MAGEB17 GALNT16 ANGPTL4 NXPE3 KIAA2013 OPRL1 TRAF3 RIPOR3 NCKAP1L RCAN2 H2BC21 ORAI2 CLEC2D ARHGAP23 DDX24 UGT1A7 LRFN3 MEFV KAT2A TRIB2 PCLO CCL28 LMO2 TIPE1 CIB2 TRMT5 APOLD1 NMB TRIM69 GRIP1 CDCA4 OPN3 TBX2 EHD2 TCEAL8 USP27X TTLL7 GALT HSD3B1 TYMP LRRC75A USP18 WDR89 CBX6 EEFSEC ZC3HC1 SMIM24 DUSP10 CAV1 CSF1 IER3 ZCCHC2 BMP4 OGDHL SCML2 B3GNT9 GPRC5B ARID3A PADI2 DRC4 ARHGAP24 CDK14 RGS14 KLHL17 TCHH ANK2 CGRRF1 FAM78A SPACA6 BRSK1 MEIS3 CYBRD1 HFE ATRIP CCL22 NLGN2 APOBEC3H TMEM40 PRKAG3 LIN37 TMX4 MARCHF1 AKAP12 HCN3 DENND6B FUZ SLC41A1 MAP6D1 WNT6 CYP26A1 NUDT6 DEGS1 PAQR8 LRRC61 NAPSA CDK5R1 TEDC1 TNC MAPK15 APOBEC3G MTA1 ADGRB2 EIF2AK2 SEPTIN1 NOL3 ZNF114 CEP41 TTC8 CCDC148 BEGAIN HLA-C TMEM145 THBS3 CHAC1 IL36RN ZNF503 TREX2 ARHGAP4 BCAS4 MMRN2 IFITM3 CNTNAP1 SCD5 LRRN1 BTC CDC42EP3 SHFL SPACA9 ZNF107 SMIM10L2A TM4SF18 MID2 ZNF385C TMT1A MYEF2 FLYWCH1 PRRT3 COL8A1 SH3BP1 PATL2 PIK3CG PLCXD2 PRKD2 CCDC194 NAGPA PPM1F ADGRL3 ARL10 H2BC9 ERCC2 FZD4 KIAA2012 RCOR1 ZNF544 CCDC71L BRF1 UNC119 PTPN13 TNF AGAP2 BNIP3 ZNF525 CHLSN TMEM25 GBP1 SLC8A1 PARP10 IL17C TESK2 MEGF8 TRMT61A ZNF585A LMLN LOXL1 PRKCG PRDM6 IRAG1 INPP4A IFT38 DLX1 CX3CL1 PLEKHA4 PLIN4 TRIM5 FJX1 ELK3 SSC5D HK3 WARS1 CSF2 DBNDD1 MYPOP RASAL1 AIF1L CCDC146 SLFN5 ACACB EVA1C CPED1 MAGI2 XXYLT1 CCN3 STARD13 MPP2 PLAU PLEKHO2 SPMAP2 ACOT4 RASGRF1 PCYOX1L INPP5J GPI CXCL3 GNMT COCH SSC4D TNNC1 LIPG TAPBPL NRN1 PHLDB3 PABIR2 DYNC2H1 PTPN21 PRR7 NAT14 NDRG4 MYBPHL ENOSF1 PALM3 TGFB1 H2BC4 CATSPER1 IDS PIMREG ETV1 CHST3 IL11 TGIF2 LEF1 BST2 DHRS2 EME1 RIOX1 EME2 LOX PRSS53 DNAAF3 EEF1A2 WNT10A ACTRT3 UGT1A9 NFKBIA CCDC85B ATG16L2 RUSC2 L3HYPDH ZFYVE28 KRT17 TTC9 ZC3HAV1L FOXRED2 NABP1 ALDH6A1 POTEE MMP19 EHMT2 IFIT5 ZNRF1 ANKMY2 SMOC2 ITIH6 IFI16 ZNF850 DEPDC1 DNAJB5 ADARB1 FHL3 GVQW3 ARHGAP33 MYD88 PLAAT2 GAL3ST3 HAUS5 GLDN TNNI2 JAK2 KLRC1 RASSF10 WDPCP CCND3 PHF11 CCDC85A SLC15A3 MAP3K10 TELO2 PARP14 PLA2G15 BCAM IFIT1 SPATA7 INTS6L HERC6 SYNPO2 LGALS3BP KDM2B MYH15 SPEF2 PROB1 N4BP2L1 GTPBP3 NOTCH3 APBB3 PARD6G SOSTDC1 GPX8 HACE1 H4C3 BRD3OS KCNMB4 MX2 CC2D2A TRANK1 KRT81 TFR2 DIO2 PON3 CARD9 DLG5 PFKFB3 SAXO6 VGLL1 KIAA0319 DMBX1 HOXC13 NKD1 SAMD15 C1R VASH1 SLC16A3 RPS6KA5 SYTL3 CRYBB3 IFITM2 MIB2 JAG2 CDC42BPA ZNF83 EPSTI1 LMNTD2 RAB42 FAAP24 ZNF771 PGGHG S100A2 ELF5 GGT7 THAP8 CHST12 CTXN1 DNAH3 SIX4 CNP ST6GALNAC2 IKBKE KMO CDH26 KLHL3 RBP4 DNMT3A ZSWIM3 APOL3 HLA-B ANGEL1 ACOX3 ZNF500 ZNF45 GJB6 SRPK3 PPAN CIPC SHISA4 SLC9A7 LTBP3 ZNF595 SIVA1 GJA3 ICAM5 GBP4 LAGE3 ALOX15 CATSPERG RCN1 ATRN B9D1 FBN1 RBM43 SAMD10 CALHM2 H2AC8 PYCR3 FECH CA11 ATP8A1 NOXA1 STOX1 SPIN2B IFT56 FZD2 RASSF5 NECTIN3 UBTD1 SCRN2 TP73 NBPF19 CHADL KRT83 TMCC2 FBXO39 TNFAIP2 CTSO HECTD2 GYS1 SLC16A14 LRRC75B TDP1 CES3 POMT1 ATP1A4 ZNF70 ADAMTS6 PLAC8 ZNF580 GPR180 SPATA31H1 KIRREL1 VAV1 TMEM229B PAFAH1B3 FSTL1 C19orf12 CADM4 DCAF4 DPYSL3 DSE FHOD1 GLRX5 GPC1 MRPS26 RILPL1 HSPB1 PELI3 SCAMP5 CFAP263 STEAP4 HPF1 PRPF40B PLXDC2 UBTF OAS3 ANKRD24 ZNF584 TSPAN10 RGS19 MARCHF4 XKR8 SALL4 TFAP2E ITPRIPL2 KIAA0825 MAP3K7CL LCAT GLIPR1 ZSWIM9 TRADD SERP2 RARRES2 MERTK SYT8 CYP27B1 RNF208 TAP1 RTP4 LRRC27 GAS6 RCAN1 TAGLN3 XAF1 CLOCK SEPTIN4 H2BC7 MSTO1 SH3BP5 FEZF1 CD83 CCDC88A LBHD1 CCDC154 NKX3-2 IL7 LYPD6B SCN5A CACNG8 TNFSF4 IRF7 H1-2 C20orf96 ADPRH TSPAN11 MAP2 FGD3 KCNIP2 VTI1B CROCC NPHP4 TNK1 KISS1R IFI35 GPR158 RTKN2 KLHDC7A TRIM56 STAT1 MISP3 PEG10 NCKIPSD NINJ1 KIFC2 CHST7 CCDC106 GATA3 LYSMD2 IFI44L TNFRSF18 TRIM38 TBC1D10C ARHGEF17 IL11RA PMFBP1 KCNC3 CHFR TMEM154 IFITM5 ADAT3 TNFSF13B THSD7A WNT11 MTG1 ELOVL3 UBA7 SHC3 ROR1 PTGS2 MARVELD1 SLCO3A1 MOSPD3 DCP1B RIPOR2 PANX2 PROSER3 ZNF579 DGLUCY CARD8 STC1 APOBEC3D CHST11 SLC25A34 H4C5 C2CD2 PYGM TACSTD2 DDX60L KLHDC7B KCNH8 PLCG1 OTUD1 ZNF875 TNFAIP3 DNAH2 IFIT2 SERTAD4 TG POLD1 PPP1R36 TMEM255B FAM171B SRPX2 APOBEC3C GPR176 WHRN F2R TRIP6 CSRNP3 SNX24 ZXDA BATF2 MR1 H2BC11 ZNF786 METRN PNPT1 SLC35G1 FPR3 GRIN1 MAB21L4 P2RY1 SAMD9 TNFSF10 QRICH2 BTN2A2 PABIR3 TMEM45A WFDC2 MAST1 CHRNB2 MB PARP12 TUBG2 TGFBR3 CEP15 ZBED2 CBARP ABCA12 HOXC12 BCKDHA MBOAT2 FAM161B HLA-F LDLRAD3 TMC1 SIX5 LRRC73 APOL6 MYH7B ACAP1 TTC7B MRFAP1L2 KIRREL2 HAS2 WDR90 PIDD1 ZNF891 NKX3-1 PAQR7 JMJD7-PLA2G4B SALL2 BRCA2 SLC24A1 NMI TBKBP1 SEMA4F KTN1 MYO1G MAML2 FBXO34 MTCL2 PNKP SPNS3 CCR3 AQP6 ZNF701 EFEMP2 FAM234B AASS RINL PRSS27 SLC2A9 RAB11FIP3 FUT8 PEX10 GPR153 SP110 PCNX4 FOXO6 LY6E POLR3H H3C6 CRIP2 H2BC18 SHISA5 PDLIM4 PACRGL DYRK4 PRSS36 HDAC10 IDUA MYO1B ARSG SLC26A1 CCND1 ANO7 EGR4 H2AC11 PER3 ZFP90 CARMIL3 SEMA3G CIMAP1B PALLD STAB1 WDR97 PIAS3 KSR1 TPST2 PSD NFKBID ADAR PLEKHG5 MBOAT7 SCNN1D PHLDB2 DTX3L DDX60 HSD17B14 SGSM2 BTN3A1 LYSMD1 ACTA2 MTSS2 ARHGAP39 LRG1 SNX18 EPHX4 TMEM158 MX1 MPI ZFHX2 SCN9A NEK9 C1QTNF1 PARD6A LMTK3 CELSR2 TLR4 MRC2 ARMCX2 DRC8 NBPF14 IZUMO4 PLSCR1 MROH2A TRIM6 DNAJC6 ISG15 C17orf113 DMKN CABP4 ITPR2 SMTNL1 VPS9D1 TCTN2 BMP8B SACS IKZF2 SP100 CHST14 H3C10 H3C4 UPK3A PGM2L1 STX17 CHST6 MIMS2 ABCA3 LGMN GALNT10 SPATA20 NRDE2 TOMM40L VSIR ZNF334 ADAMTS14 PDGFB NCOA1 KCNAB2 IFI27 CDH24 CASQ1 ERV3-1 CERCAM ZBTB25 TLDC2 PEPD NLRP6 IL1B CLSTN3 TRIM14 HS6ST1 SLC60A1 TUT4 TFAP2C GLIS2 GRIN2C TRIM45 HEPHL1 NOS1AP OASL NRBP2 CDKN3 AKR1B1 RNF213 FBXL15 ZBTB47 PSMB8 SESN3 ATP10D MORN3 EML5 PSMB9 CHRM3 LAMB2 SYT12 SRSF5 DLEU7 H4C8 VAMP1 DZANK1 ARL11 FAM161A TRIM22 ZNF620 FOSB SEMA4A STXBP5L CXCL8 CHRNE PKD2 SLC46A1 CELSR1 EXO5 MCUB C10orf67
